Paper: PMC6869211
Gene lists read by software from the paper's tables and supplementary files (Rummagene). Names were converted to human gene symbols, whatever the organism studied; row order is not kept.

Column: 12964_2019_458_MOESM2_ESM.docx-0-Gene_name
Caption: is described in Additional file 1: Supplementary Materials and Methods and in Additional file **2**  Additional file 2: Table S1. The oligonucleotide primers used in this study. Table S2. A list of antibodies used in this study. Table S3. Patient characteristics. Table S4. Correlation between SP1/EGR1 expression and clinicopathological characteristics in patients with NSCLC
Genes (6): EGR1, EGR2, EGR3, EGR4, EPOR, SP1
